Gene lists read by software from the paper's tables and supplementary files (Rummagene). Names were converted to human gene symbols, whatever the organism studied; row order is not kept.

Genes (5): C3 C4A C5 C6 C7
Column: 13018_2021_Article_2648.nxml--Unnamed_0
Caption: intra-observer comparisons (0.777–0.998 in females, 0.565–0.993 in males) than the inter-observer (0.602–0.965 in females, 0.**4**)  Inter-rater and intra-rater interclass correlation coefficient(ICC) in female groupC3C4C5C6C7

Paper: PMC8365898
